Paper: PMC9822106 (part 116 of 178)
Source: Rummagene, which extracts columns of genes from supplementary tables. Genes are given as human symbols even where the study used another organism, and not in the table's order.

Column: pcbi.1010761.s009.xlsx-Epi_GEMs-V4538
Genes (37): CD96, FCHSD2, JARID2, SGSH, PDIK1L, SCG5, SLX4, ALPK1, PPIL2, IL6R, PTPRJ, PUM1, BROX, CD83, PHF7, EPB42, OBI1, FBLN5, EXTL3, SIGLEC14, AGAP9, BMPR2, RESF1, CMTM4, KLHL2, WRN, MTMR10, BLTP3B, PID1, MYO5A, RAB11FIP1, ZNF765, PBX3, LRRC7, TMEM192, DTNBP1, MTA2

Column: pcbi.1010761.s009.xlsx-Epi_GEMs-V4539
Genes (43): STAT2, MTERF1, NBPF9, IFNG, SERPINE1, BCL2L1, TSC22D1, ANGEL2, KCNJ2, MYB, ITGAM, CNOT11, MLLT3, KLF8, PRSS27, CCR1, KBTBD11, NAA40, DICER1, NBPF20, PRR12, GAPDH, A2ML1, SRCAP, TMPRSS11A, CATSPER2, PITPNM2, HFE, SNN, MRE11, SBK1, ZCCHC8, IGIP, WDFY3, BCOR, KDM4C, TESC, ZNF595, ACTN1, CCL17, ITGB8, TMEM33, PRSS23

Column: pcbi.1010761.s009.xlsx-Epi_GEMs-V4540
Genes (45): TUBGCP6, DAPP1, DCP1B, MBD2, DMTF1, KIR3DL1, MYB, TPCN1, ALS2, CYB5R5, TRIM8, BCAM, S100PBP, TUBB2A, PSAP, MMP1, GIMAP8, CHD3, NFKBIA, MDM4, ZNF700, ADAT1, DDX39B, ERCC6L2, ZNF484, EMILIN2, IL4I1, TFDP2, NFATC1, DNAAF9, CCDC136, TDRD3, PUS10, SETD5, TLE1, ATAD2, KIAA0040, C1S, E2F5, ADAM12, CSF1, CHSY1, RAB24, H3C10, MMP2

Column: pcbi.1010761.s009.xlsx-Epi_GEMs-V4541
Genes (38): SIDT2, NRGN, SLC25A38, OCLN, BBS2, FIG4, FBXO3, PREX1, GDF15, GPAT4, IRGQ, FABP4, PLVAP, MT1F, PIAS3, TMED5, DFFB, SNED1, RNGTT, ADARB1, PARD6B, PHACTR1, EEF1G, MIS18BP1, MFSD8, F8, BEST1, MINDY1, IKZF2, CTSZ, VPS45, UPF3B, YPEL2, GAB1, TM6SF1, TIGD1, COL3A1, RHBDF2

Column: pcbi.1010761.s009.xlsx-Epi_GEMs-V4542
Genes (43): ZCCHC24, CYGB, CPEB3, ATF3, L1TD1, LRRC17, GPD2, TNC, ZNF44, TAFA2, NNT, CCNYL1, SELENON, CD6, CKAP2, ADAT2, DNASE1, CHIC1, ZSWIM1, CXCL8, NR2C1, TSC1, SLC26A2, TPD52, SH2B3, FAM111A, MMP9, WDR37, GABARAP, IQCN, ASXL2, CYB5R5, FIG4, C20orf204, ZNF75D, ARHGEF3, TSC22D1, RFX7, PADI2, SCAF4, CD7, ST3GAL5, HFE

Column: pcbi.1010761.s009.xlsx-Epi_GEMs-V4543
Genes (45): ESR2, SPAG9, CXorf38, LIPT1, LMBR1L, KRT23, FPR1, SCG5, GAB2, ICA1, ZNF761, RPS3A, THAP7, DENND5A, CASD1, GAN, KBTBD7, EREG, ADGRE1, ABRAXAS1, TCOF1, RBBP5, GATD3, PPP3R1, C2CD3, FOLR3, ZNF766, ITGA1, PLAGL2, ZNF597, LRRC37B, TBL1X, TECPR1, LY75, CAV2, MOSPD2, HINFP, MTHFSD, MX2, TIPE2, CFB, LAMP5, SH2D2A, AMMECR1, ZNF792

Column: pcbi.1010761.s009.xlsx-Epi_GEMs-V4544
Genes (42): COL4A1, IER2, MATK, PRG4, NCOA1, SPOCK2, TNFRSF25, PIP5K1B, SOSTDC1, SLC1A7, NACC2, C3orf62, PTGS2, NR4A2, DNAJC10, ACSL1, TIFA, TBC1D10B, EID3, SERPING1, ENPP5, PFKFB3, POLR2J2, PDGFB, ME2, FOXO4, LRRC75A, PHTF1, SLC5A3, ZNF592, SLC16A3, OTOA, WWP2, TOR4A, POLD4, TMEM106A, ALOX5AP, LLGL2, ANKRD28, TENT4A, CSF1, MAML2

Column: pcbi.1010761.s009.xlsx-Epi_GEMs-V4545
Genes (42): RUFY1, TRERF1, LYRM1, ZNF18, BCKDHA, ACTR3B, CARF, NFKBIA, THSD1, TIRAP, BTN2A1, ANKAR, RAD9A, POC1B, MAP3K3, ZNF236, ARID3A, PIDD1, INSR, RCOR3, FBN1, SAT1, YJU2B, TSPYL2, NFE2L3, KLF16, SCLT1, MCTP2, SCAMP1, COL4A2, TENT5A, SLC35E2B, DIS3, MTFP1, LRRC8B, SPARCL1, CCL28, LARP4B, FCRL3, LAX1, RPTOR, SPRR2D

Column: pcbi.1010761.s009.xlsx-Epi_GEMs-V4546
Genes (40): ARID3B, GATA3, SLCO2A1, FCSK, CHM, TMEM191B, CPNE8, PAQR8, CMTM8, ADA, NOTCH3, ADM5, KMT2D, RCBTB1, CCDC191, ATG2B, IL3RA, RFESD, TENT5C, RNF216, ZZEF1, USP4, STAMBPL1, ZFP90, TSPYL2, KANSL1L, GMPR, PIK3CA, ATP5MGL, ZNF395, HDAC10, MAP9, FRMD8, TMEM65, GPRC5A, TMEM255B, IRF5, FEZ1, ALG6, CLCN7

Column: pcbi.1010761.s009.xlsx-Epi_GEMs-V4547
Genes (45): CNOT6, TFRC, SRGAP2C, MYL5, MAU2, ANKRD37, NMT2, KREMEN2, EIF5A2, ZNRF1, SELE, MGLL, DDHD2, PITPNM1, PRKCE, CMPK2, SLFN11, PLCH2, ULK1, TNRC6C, C3orf62, RNF157, KANSL2, SLC25A40, ZCCHC8, CCDC18, SMOX, COL6A3, FOXP4, ITGA10, SAP25, CSF3, SYT5, CHI3L2, HSH2D, SLC45A3, COL4A2, CALML5, DXO, PLCG1, AHR, THEMIS, SENP5, ANGPT2, ZBTB48

Column: pcbi.1010761.s009.xlsx-Epi_GEMs-V4548
Genes (39): HIF1AN, RASGRP3, STAG1, ZNF517, RFTN1, DNAJA4, PLCB2, DAPK2, USP53, SRBD1, SMAD7, MXI1, GNAQ, TTC9, IL1A, COL18A1, CALD1, IGIP, UNKL, ZFAND2A, MAPRE2, TRAF1, SETDB2, CCDC30, ZNF266, ZNF74, FBXL17, TUBB2A, PRRT3, TRIM59, PIK3C2A, PLEKHN1, CDAN1, MXRA5, JHY, IL6ST, STAM, SLC51A, SERPINB2

Column: pcbi.1010761.s009.xlsx-Epi_GEMs-V4549
Genes (43): CSGALNACT2, PPP1R12B, APCDD1, KCTD18, FIBIN, FBXO46, TNNI2, B3GNT2, PCDH9, ST8SIA4, RPS6KC1, TENT4B, NSUN5, KBTBD8, POFUT4, PDGFA, ZNF236, CADM1, HGS, PDE12, WDFY3, ZBTB20, ST3GAL6, SRGAP3, BRPF3, MROH8, ZNF217, KMT5C, H1-3, ZSWIM6, PFKFB3, ISG20, PRKACA, OBI1, LRRC8D, ARHGAP11B, RBL1, UTY, NAA16, NRDE2, IGHMBP2, ACYP2, CFB

Column: pcbi.1010761.s009.xlsx-Epi_GEMs-V4550
Genes (41): WDR89, TMEM267, DSE, INPP5B, CD6, PPP1R10, TUT1, POFUT4, LTB, KYAT1, NOMO3, GMIP, CBLB, S1PR3, TRAPPC11, MAGEH1, CP, ANKRD35, BNC2, OSGIN2, KIAA1958, XBP1, COL1A2, TUBB2A, MINDY2, ZNF570, LEAP2, GUCY1A1, KIAA2013, MATN2, RPA1, NBPF9, CCDC97, COG8, PRR7, DNMT3A, SNX22, FRYL, BLNK, TRIM52, NCCRP1

Column: pcbi.1010761.s009.xlsx-Epi_GEMs-V4551
Genes (42): ACTG2, ZNF362, TAFA2, H3C10, TTC32, CD27, FN1, THADA, ZSCAN18, BPGM, MR1, HNRNPUL2, EME2, NLRP12, C2CD5, PGAP6, ZBTB41, TRAK2, VAV3, TSPAN7, ACTA2, HACE1, MACIR, TBC1D19, CTBP2, RABL2A, PDP1, ARAP2, RBMXL1, SAA2, ACSL4, ARAP3, GCSAM, LAT2, DAGLB, ZNF318, TENT5C, NLK, CRISPLD2, NAPEPLD, PTPRB, NUP160

Column: pcbi.1010761.s009.xlsx-Epi_GEMs-V4552
Genes (40): CAPS, LETM2, EGLN3, APBB3, TOX, APOE, CBFA2T3, NRAS, TGFB3, RCHY1, MRGPRF, CAMK4, MX2, EVI5L, BACH1, TRMO, GAB1, DUSP5, VAV3, ASB8, DBF4, TRIM59, PGBD2, SLX1A, ELMO1, MYADM, TAF6L, POU2F1, ATP6V0A1, RFTN1, NPPC, C1orf174, CCL2, WWP1, ITFG2, TPCN2, LASP1NB, OASL, CXCL1, MSL1

Column: pcbi.1010761.s009.xlsx-Epi_GEMs-V4553
Genes (42): THAP5, ATP6V0A2, RASGRP1, PGBD2, FKBP11, AJM1, ZFR, PRELP, DEPP1, ADAT2, UVRAG, RPAP2, ZKSCAN1, HUWE1, CALHM2, SHISA2, UTS2, CMPK2, PI4KA, ITPRIPL1, REV3L, KCNN4, IL1R2, TRMO, ZBTB14, AGA, NMT2, SIN3B, CKB, ETFBKMT, RENBP, ARHGAP12, CHMP7, SULT1B1, MVD, RAB8B, PNPLA2, RFESD, ARMCX4, GZMB, ACSM3, PRMT9

Column: pcbi.1010761.s009.xlsx-Epi_GEMs-V4554
Genes (42): TATDN2, TRAPPC5, ACBD4, FBXL17, ZNF606, MTA2, ATG9B, ATG2B, KRT1, ARMCX5, PLEKHG2, SF3A1, KIR2DL3, ZFP62, ADPRH, ZNF689, NAMPT, MGST1, TOP2A, CORO7, MIGA1, DENND2C, ZNF559, LRRC17, COL5A1, TRIM25, SETX, ZNF646, NLRP1, ST6GALNAC3, ANKFY1, PATL1, ALG11, ZBTB11, IGFBP7, SLC36A4, WDFY2, PIDD1, COP1, NUP214, KLRC1, RGS3

Column: pcbi.1010761.s009.xlsx-Epi_GEMs-V4555
Genes (44): ASS1, ERO1B, SOX9, PCYT1A, RNASEL, ADGRF1, ZNF808, HMGCR, YPEL1, TSC2, STC1, DNAJC10, ABCA1, ANKRD22, XCL1, AKR1C2, TMEM176A, KLF8, TC2N, CHML, ZNF814, PDE3B, ZNF273, UBR5, ZNF652, TPCN2, DYRK2, DYRK1B, PITX1, RTKN2, KLF12, PIKFYVE, ADPRH, ZSCAN25, TRAPPC11, ITGAE, YY1AP1, HIP1, FBXO9, CENATAC, FURIN, TMEM120B, RBKS, KLHL3

Column: pcbi.1010761.s009.xlsx-Epi_GEMs-V4556
Genes (46): ZNF829, TAPT1, BMAL1, PPIP5K2, SRCAP, LDLRAD4, RPTOR, CPNE7, PHF2, FOS, STK38L, CPM, C19orf47, ADAM12, MAL, ADM5, RAB11FIP1, TCF4, AKR1C3, APLN, TFPI2, ZNF77, SPATA2L, RUBCNL, EHBP1L1, SNX30, LPCAT2, PIDD1, TARBP1, ZNF703, RGS2, FN1, CYP1B1, NKAPD1, NOP9, FANCA, EFEMP1, RBMXL1, NLK, BIRC5, DNAJC16, PIK3AP1, RNF169, OAS1, SGTB, ANXA3

Column: pcbi.1010761.s009.xlsx-Epi_GEMs-V4557
Genes (41): MCM7, ATF7IP2, ZNF585B, ZNF605, CRTC2, PLEKHA2, POLI, NBPF3, CA9, CALML3, DCAF15, KDM7A, CHD8, ARHGEF3, POM121C, ZNF776, SFRP2, MAPRE2, AMZ1, LAMB3, CTSG, LIG4, RALGAPA2, PIGN, TMTC1, PREX1, CCDC9, TMEM127, CCR2, KLC1, KLK6, KLHL2, DAPP1, ID4, BATF3, CEP135, LAMB2, BBS2, TIRAP, ARRB1, EEIG2

Column: pcbi.1010761.s009.xlsx-Epi_GEMs-V4558
Genes (46): CDK11A, PPM1D, MTUS1, LYG2, SGSH, ADAP1, TNFRSF4, ATF2, BORCS6, BCAS3, CFAP20, SLC25A35, CMPK2, TRMT6, CEP295, ZNF786, RALGPS2, STXBP5, CXCL8, GJA4, MAPK8IP3, F3, ITPRIPL1, ABCC1, IPO8, CCDC126, ATAD2B, GGA3, MPZ, SCRN2, PRKX, TAF1C, SLC38A12, ZZEF1, SETBP1, SPNS2, ARID3A, MALT1, SKI, CAMK1D, STX11, ABCB7, TLR5, NCKAP5L, POLH, SP2

Column: pcbi.1010761.s009.xlsx-Epi_GEMs-V4559
Genes (39): ZBTB34, P2RX7, CNKSR3, IL1RN, CHD7, LETM2, OAS2, COLEC12, PLAUR, CEMIP2, TTLL3, FLVCR1, IKZF5, IL11RA, ZNF362, CDK10, C2, DGKA, HFE, TRMT10C, TMEM116, ZNF80, UBR3, PABIR2, ACSL1, ETV2, MEMO1, SERPINI1, FHIP1B, EMP1, NREP, S1PR2, HERC1, LRRC26, F8A1, AGK, PALM, MMAA, SFXN5

Column: pcbi.1010761.s009.xlsx-Epi_GEMs-V4560
Genes (46): KIF2A, EGR2, NBR1, FAM221A, AXIN1, STARD9, PLCL1, SGSM3, SRPX, IKBKE, ZNF37A, ELMO1, SAMTOR, LIPE, CXCL2, RNF19B, ITPR2, GDPGP1, TECPR1, KIR2DL1, CXCR3, STK32C, LRIG1, FOXK1, RABL2B, CTSZ, SLC6A6, COQ10A, MAP3K8, ZNF451, MORN3, POC1B, PCSK5, C9orf72, LYPD2, FXYD6, ZBTB37, FBP1, TUBGCP5, BOD1L1, IRS2, TLR1, FMO5, RAPGEF3, CGAS, PRR7

Column: pcbi.1010761.s009.xlsx-Epi_GEMs-V4561
Genes (44): PITPNM1, CLCN5, PTPRO, CYB5R1, ULK1, GTF2B, TPPP3, POU3F1, SYT11, PELI2, RPA1, BEND7, FMNL3, ZEB2, PYGO2, FEM1C, LIPA, MYL2, SMYD4, SNX27, HK2, OCEL1, HOOK3, WDR76, DENND1B, CPT1A, PPP1R3E, AGO1, ZNF84, JAK3, WDR89, JAZF1, ZNF281, PTCH1, UBASH3B, NDOR1, LRRC8C, FLOT2, NEFL, RAB11FIP1, FGF7, LRP2BP, ZNF467, COCH

Column: pcbi.1010761.s009.xlsx-Epi_GEMs-V4562
Genes (45): PTAFR, ZNF316, SEMA7A, DHX30, RPS3A, AKAP11, MLYCD, CD79B, JARID2, VIRMA, FBXL20, LYG2, ANKRD49, UBXN2B, CDC42EP4, RNF169, PCMTD2, KLHL26, TRAF6, CENPC, SLC39A10, PDGFRL, ZNF707, LRP2BP, BBS9, NPRL2, GAPDH, HACD4, LGALS3BP, FAM221A, LY6G5C, MIA2, TTC12, FDCSP, KLHL20, ARID1A, CDKN2AIP, GNB4, RAB2B, RDH11, DHX8, SH2D3C, LIX1L, RARRES1, CEACAM5

Column: pcbi.1010761.s009.xlsx-Epi_GEMs-V4563
Genes (46): FAM228B, NCOR2, TRIM8, TRIM39, LRCH3, IER5L, SCX, PTGR3, ZFAND2A, AMN1, MXD1, PLK1, NBPF15, S100A13, AGAP9, DUS2, LYPLAL1, SPRR2E, LTB, ZNF780B, HAS1, PROX1, EDN1, RPTOR, EFNA5, LPGAT1, MMP11, SMKR1, SLAMF9, DMGDH, DST, SETX, GNG4, DTX3L, BRD1, E2F5, PGAP6, FRY, CALCRL, GTF2IRD2, BRCC3, TNC, PTER, SHLD2, AVL9, ZNF75D

Column: pcbi.1010761.s009.xlsx-Epi_GEMs-V4564
Genes (43): FABP5, ARAP2, ZNF567, TTLL4, PHF2, ZNF83, EDEM3, EIF4E3, KRT81, UNK, INPP4A, TSHZ1, POLD4, ATP8B2, ZNF783, CORO7, GDF11, METTL18, AK9, HYAL2, ATXN1L, ST3GAL6, TMEM120A, PCNX4, SPRR2E, C16orf54, ATF7IP2, MON1B, CCL8, KLF9, HP, USP28, ZMYND11, GCSAM, RFX2, SLC26A11, RNF170, ATXN2L, GLUL, ITGA2, TTLL3, KRTDAP, BAHD1

Column: pcbi.1010761.s009.xlsx-Epi_GEMs-V4565
Genes (46): VPS9D1, TACC3, MRI1, MAP4K2, MINDY2, CIITA, RAD54L2, BGN, ZNF592, HSF4, ZSCAN12, TTC16, SLC22A15, WDTC1, RUFY2, ABL2, ZNF28, CPEB2, ZNF793, NUP43, STIM2, PBRM1, TTC13, BAZ2B, PHF2, NDE1, KANSL1L, CD300A, AGAP2, GALNT7, PCED1B, ZNF816, PPP1R12C, TNFRSF1B, PRDM1, SKI, FHIP2A, SIPA1L1, TENT4B, SLC16A11, WWC3, IL23A, ENO3, LIX1L, GDF15, CTDSPL2

Column: pcbi.1010761.s009.xlsx-Epi_GEMs-V4566
Genes (45): SAA1, POLM, PDE4DIP, PTGS1, KLRF1, BCLAF3, BAHD1, ADA, BANK1, ZNF467, KLHL8, PALM, RNASEL, SIMC1, TCF7, ZMAT1, C2CD5, HBA2, SLC5A3, RASGRP1, HAGHL, NLRP1, AP1G2, RNASEK, CSF3R, TRABD2A, TNFRSF8, ZNF605, STEAP2, ZBTB26, CLCN7, TRIM58, SWT1, FAM219B, UVRAG, FBXL4, BOLA2B, CTSZ, RPS3A, CATSPERG, TFEC, TFPI, CCL21, TRPM7, METTL17

Column: pcbi.1010761.s009.xlsx-Epi_GEMs-V4567
Genes (47): ZNF747, ZNF506, RAMP1, LIN7A, ZNF684, NOTCH3, KLF16, ADAMTS1, CXCL12, HECTD4, MYO1F, B4GALT1, MAP9, RGP1, ZNF514, LAMP3, STAU2, TK2, NACC2, EXTL3, SPSB2, ENPEP, TXNIP, BASP1, TPCN2, PLA2G2A, ZNF383, JADE2, CALHM2, EVI5, STAT5A, FNIP2, KLF8, CCR10, B3GALT4, ZNF230, ARNT, STX3, RASSF6, GNA15, LRRC17, XPO7, CACNA2D4, ZNF567, HOXB2, CPEB2, SKIC3

Column: pcbi.1010761.s009.xlsx-Epi_GEMs-V4568
Genes (46): CACNA1A, PXK, SAMD10, CD38, KIFC2, CES2, ANKRD36C, BANK1, NCF4, HOXD9, ETFDH, TFDP2, PLPP1, GZF1, HSH2D, ADTRP, TBKBP1, SULT1A1, FAXDC2, CITED2, BDP1, IL32, FSTL1, ZNF524, PROK2, LRRC8B, MRNIP, DEPP1, MED13L, TRMT13, NOP9, RNF214, DHX8, MIA3, PHF2, RNF4, ITPRID2, NEK4, ZNF566, LYRM9, DCLRE1C, RBM22, MUC1, GSDMB, GTF3C1, RAB20

Column: pcbi.1010761.s009.xlsx-Epi_GEMs-V4569
Genes (35): CD93, RBP7, CDK6, HINFP, LETMD1, LRRC69, TTC21A, SLC12A6, LAMB3, MAP1B, PLCG2, ZBTB14, ADNP2, TMEM168, IL1RN, ARHGEF26, TGM1, KCNE3, CCDC97, TMLHE, EMP1, SH2B3, FOXJ3, HILPDA, SPATA20, MUC4, PDE4A, NAF1, VCPKMT, SPON2, RTKN2, RLN2, LTB4R, SPRR1B, COL6A2

Column: pcbi.1010761.s009.xlsx-Epi_GEMs-V4570
Genes (42): HIGD1B, ZNF875, EIF4E3, BACE2, MIOS, CSRP2, LGALS3, NDOR1, SYK, MAP4K4, IRS2, SEL1L3, ATP2A3, ISLR, SLC35E2B, BEX2, TCTA, NCOA3, DEGS2, HK2, ZNF251, MTMR9, YY2, EPS8L1, SLC49A3, ZBTB40, IL1A, RP2, ZNF441, CFP, KMT2C, CCNT1, CCNA2, MAP2K7, MTG1, SIN3B, IKZF2, ATG14, POLI, LIN37, RHPN1, SMC1A

Column: pcbi.1010761.s009.xlsx-Epi_GEMs-V4571
Genes (39): TSPAN5, MMP2, C1orf54, TSPAN1, NOL10, KRABD2, SLC38A10, PLXNC1, CNOT11, MTMR1, CDH11, NUP160, GDF15, ZNF516, CNTNAP3B, RINL, MAN2B2, CD27, CGRRF1, CXorf38, MALT1, SLC16A3, BORCS6, PUS10, RUNX1T1, ATP10D, C1S, NAGA, KCNK6, WDR54, POU3F1, AREL1, QRSL1, KDM5C, NPC1, THAP6, RAB11FIP4, KRT18, IKZF3

Column: pcbi.1010761.s009.xlsx-Epi_GEMs-V4572
Genes (43): ACLY, FLT1, IL33, STAG3, CYTH3, WNT10A, GSTM3, POLR1F, RAB30, IST1, USP49, FBXO21, PCOLCE, MKI67, PGAP3, ZNF383, PRAM1, TIAM1, SYK, DCP1B, C5orf22, AP1G1, APLNR, DCAF1, ZNF611, FEM1A, MME, KCNK5, DNAJC13, IVNS1ABP, TNKS, ZSWIM9, PIGR, SLC46A3, FDXACB1, ZNF669, ZNF680, ZNF12, NBEAL2, SLC60A2, PIGB, CLEC11A, TLR5

Column: pcbi.1010761.s009.xlsx-Epi_GEMs-V4573
Genes (44): DNAJC13, CACNA2D4, IDNK, EML3, MRE11, ASAH1, APOL3, SORL1, TBC1D19, FBXW4, COL12A1, FGF4, IER5, ZNF707, MAN2A2, GPR68, HMGCR, GSTP1, DHX57, SLC27A2, TSC1, RNF157, NISCH, TECPR1, SGMS1, NFKBID, JMJD6, WDR73, AOAH, CMTR2, AMTN, CEMIP2, CAMK2D, FBXO31, PAQR8, ACTC1, ATP2B4, SLC1A7, LRRC69, CYYR1, TBX1, MED14, KIF3A, TDRD7

Column: pcbi.1010761.s009.xlsx-Epi_GEMs-V4574
Genes (42): ATP5MGL, IKBKE, ZNF615, COL9A3, PIP5K1B, AMDHD2, FMOD, PTAFR, POMC, CARD11, AGO1, VPS13C, BKGD, DENND1C, ZNF589, CHKB, PTPRO, NCOA1, LGR6, ELF4, BOLA2B, AEBP1, ZNF628, PCNX1, GLE1, FZD3, HGSNAT, SDE2, AQR, MT1E, ATP13A2, C11orf96, ZC3H10, APH1B, RALGAPB, KLHDC7B, DUS2, UBAP1L, CDH23, RNASEK, RNF39, MPZ

Column: pcbi.1010761.s009.xlsx-Epi_GEMs-V4575
Genes (44): NCR3, RASA2, DCAF1, ITGA2, HDAC9, RGL4, SCN9A, ACP6, NBPF3, RAB12, CDKN3, CTSG, ZNF254, MYADM, CACNA2D4, CCDC144A, SLX1A, ANKAR, BBC3, XCL1, MB, TBP, TSPAN5, JADE1, EGR2, NPPC, LOXL1, C9orf72, WDR5B, PRKAR2A, PMP22, KIAA2013, RASSF2, KRABD2, FAM24B, TOP3A, ZNF320, S100A12, KDM4B, KRT6C, MADD, GZF1, LCAT, CSGALNACT1

Column: pcbi.1010761.s009.xlsx-Epi_GEMs-V4576
Genes (44): RASGRP1, RASA1, DIAPH2, ELAPOR1, RNF44, TMEM209, HNRNPLL, CDK17, KLHL9, ZFAT, CBLL1, ZNF764, HTRA3, DUSP6, APH1B, TM6SF1, PUS7L, MLKL, UBASH3A, TRAK2, CLEC5A, SLC2A6, AASDH, LAIR1, RFFL, RNF135, TRIM21, SPON1, KLRG1, GGT5, VSIG1, IGF1, ZNF564, PIGB, CDK11A, TCIM, TRRAP, ATP13A3, DAPK1, GPR82, IL17RB, PRR5L, MLLT10, MAP3K8

Column: pcbi.1010761.s009.xlsx-Epi_GEMs-V4577
Genes (41): PLEKHF2, EPB41, TGM2, ITGA1, CD177, ZNF234, MIOS, KLK8, NKRF, NAAA, FKBP15, H1-3, TFRC, NAGA, CCP110, IL11, MED13, FAM217B, MCTP1, ST3GAL6, C10orf95, PDPR, VPS13C, SERPINB13, COG3, GCNT1, LRP1, TWIST2, CDK6, FAM53B, CCNB1, RNF39, TMEM140, OSBPL11, SULT1B1, SPRR3, WRN, RAB11FIP1, FUT4, INPP5B, BEND7

Column: pcbi.1010761.s009.xlsx-Epi_GEMs-V4578
Genes (46): CTSV, ZNF605, CUX1, TDO2, TBC1D10B, NUAK2, TASOR2, CDC20, TRIM35, MFAP5, IFIT3, POFUT4, RARRES1, VMAC, BICRAL, ZFYVE26, TENT4B, TBC1D24, ZNF773, KMT5C, KLRF1, MARCKS, NTHL1, TSPAN7, ARL8A, PHKG1, SHISA2, MEX3C, ANK3, WDFY4, APOBEC3H, FIBIN, KAT7, SERTAD2, CXCL6, COP1, ASXL2, FAM53B, TAF1A, RGS3, RPS27, CLEC11A, NINJ2, SNAI1, MYLK, TBC1D4

Column: pcbi.1010761.s009.xlsx-Epi_GEMs-V4579
Genes (42): NECTIN2, SH3BP2, RAB31, DDIT3, LIF, MMP17, SRGAP2C, DYNLT2, RNF135, ZNF385D, ZNF143, ANKRD42, PTGES, ZNF699, KLHL9, SNX27, FCER2, BLM, CPVL, ZNF48, ZNF16, ATMIN, ZBTB18, ID1, MTHFR, CPEB4, CATSPERG, LFNG, GABPB2, CFB, ATM, AP1S2, ARHGAP29, WDR83, KAT7, BCL6, LYPLAL1, LEAP2, PASK, MRE11, PRMT7, NMUR1

Column: pcbi.1010761.s009.xlsx-Epi_GEMs-V4580
Genes (49): APPL1, BDKRB2, GPR15LG, CPSF7, DHRS9, ZNF160, TCTN3, ZNF493, SEC24B, NEIL2, DPYSL2, DGLUCY, DAAM1, RRN3, SECTM1, STATH, SMCR8, OLFM2, JAK3, LAMA4, TSPYL4, RNF122, RFXAP, HDDC3, GGA2, HPS3, ZBTB49, FUT4, BKGD, NEU3, PAQR3, COCH, ZNF583, AGER, YOD1, BCO2, NT5C3A, ARHGAP26, SULT1A3, OCEL1, TTC33, INPP5B, ERO1B, RCSD1, PDE7B, CUX1, PIGM, MOAP1, NXPH4

Column: pcbi.1010761.s009.xlsx-Epi_GEMs-V4581
Genes (44): CTSZ, MAPRE2, DRAXIN, PGAP1, GPR15LG, RUFY2, NDST2, SMIM1, MAGEH1, URGCP, WFDC1, GK, KDM3A, DRAM1, SENP6, FOXK2, SMAD1, FRMD4A, ARID3A, ZBED4, ELK3, HAS2, EXD3, NICN1, ZG16B, ZNF529, TPRG1, XBP1, LDLR, ITGA5, HEY1, ENO2, PILRA, CNEP1R1, PDGFRL, AGL, DICER1, IFI6, IVL, C2orf42, ZNF561, DNMT3A, ALDH3B1, IFI30

Column: pcbi.1010761.s009.xlsx-Epi_GEMs-V4582
Genes (43): SERTAD3, ADGRL2, SKI, VIPR1, ARSD, IKZF2, HARBI1, TUG1, YPEL1, HCFC2, MLLT11, ARHGAP24, TPCN2, IKZF4, GSTA1, UVRAG, CD177, ZNF431, FLT1, CERK, MFAP2, WDR7, SPRR2G, KLHL26, CMTM8, ZNF426, HAUS3, NOSTRIN, CHKB, PHF6, AP5M1, FAAP100, SGF29, ACP3, TIFA, SUGP2, CYB5D1, MATN2, ZBTB48, VPS13B, HCAR3, INHBA, KLRC4

Column: pcbi.1010761.s009.xlsx-Epi_GEMs-V4583
Genes (48): PTGS2, GTF2IRD2, DEPDC5, DCP1B, GPAT3, MDM4, SH2B2, KIF2A, SIGLEC10, TIFA, RMDN2, ZBTB41, STAM, PLAAT2, PGGT1B, HSPB1, CTSC, PLEKHG3, FSAF1, SLC2A3, SNAPC4, PPP1R16B, SAMTOR, GCLM, JAZF1, RUNDC1, COG2, GNGT2, MAP3K10, FBLN7, PTPN22, PEX6, DXO, LRRC8B, SWT1, PAEP, ANTXR2, ITGA5, ZMAT3, WDR27, EPS15L1, USP36, BCL2L14, UBE3D, SOCS7, SLCO2B1, CPSF7, ICA1L

Column: pcbi.1010761.s009.xlsx-Epi_GEMs-V4584
Genes (46): SWT1, SLITRK4, TDRD7, AGER, LHFPL6, HIC2, VMO1, PLK2, CCDC146, DUOX2, ATG2A, CDK6, MBD5, CSF2, IGFL2, PEX26, DHX40, N4BP2, CHD1L, SMAD9, OTUD3, ZNF426, ALKBH6, ATXN2L, SLC30A7, CA11, GRAP2, PHKA2, LYL1, SCG5, ZNF518A, MEMO1, PTGER4, DTHD1, HOXB4, CIITA, NXPH4, PYROXD1, NEIL2, SLC9A6, KBTBD2, SEC24C, JUN, HACE1, SPP1, XCL2

Column: pcbi.1010761.s009.xlsx-Epi_GEMs-V4585
Genes (45): ANKRD36C, LCOR, MAP2K6, ANKRD36, GATA2, EEIG2, ZNF143, TUBGCP5, SPTSSB, PI4KA, CENPT, NOL4L, RALGDS, TNFRSF21, CTBP2, TSPYL2, BTK, HIP1R, SPRR2A, MIGA2, DOCK10, CARNMT1, TUBA1B, FAM228B, MTMR12, CD79A, RASA1, CEP57, IL18R1, NINJ2, ZNF234, SPOCK2, CNOT11, LRRC69, ZNF181, ENTPD1, RAD51B, RINL, NPTN, APAF1, TCN2, HPSE, DOT1L, MS4A4A, OAF

Column: pcbi.1010761.s009.xlsx-Epi_GEMs-V4586
Genes (42): RAD54L2, BACH2, RRAD, SDCBP2, LPIN2, MMP12, PODXL, PCYT2, NAPB, LARP4B, SPATA13, CCDC191, KLHL28, PSMA6, CD3G, TRAPPC5, SLC15A4, SLC25A45, AKNA, GAK, ARHGAP26, FIG4, CDK12, ZNF678, ZNF296, MKLN1, TSC2, ADGRG1, APOBEC3D, CCDC80, TAF1A, NREP, ZNF410, UBASH3B, PTTG1, IRF2BPL, PABIR2, PRDM15, SKI, ZNF831, PRKX, ACAD8

Column: pcbi.1010761.s009.xlsx-Epi_GEMs-V4587
Genes (43): BNC2, ZKSCAN8, RIC1, FBN1, TAFA2, MTREX, KAT6B, DENND4B, TANGO6, FXYD3, CCNB1, SOCS5, MORN3, CRISPLD2, C2orf42, VWA5A, FBXW8, CCN1, ZHX2, FOXN2, WDR7, FAM117A, CEP162, ORMDL3, IRAK3, FAM162B, STXBP6, GPR183, DFFB, CENPV, MSC, SYP, SYNPO, PIGN, HIC2, ZNF318, RNF144B, PRDM1, PRR7, ZFP30, ZNF117, TMLHE, H2AC20

Column: pcbi.1010761.s009.xlsx-Epi_GEMs-V4588
Genes (43): PLCG2, PHTF1, DCAF5, MAPKAPK2, PIK3C2B, JADE1, KIFC2, COG5, CCDC97, TBCCD1, CCDC184, IL11RA, IL3RA, PBX4, MT1M, NR2C2, CPEB3, OMD, STEAP4, ZNF385A, PLXDC1, ARHGEF9, DYRK1A, PAFAH2, TSPYL4, UBR1, PGPEP1, GPX2, TTC31, ZNF761, IGFBP5, ZNF808, DST, LTA, CPQ, ZNF507, SFRP1, ALG13, CPPED1, SLC39A10, WWP2, ZFP90, DUSP14

Column: pcbi.1010761.s009.xlsx-Epi_GEMs-V4589
Genes (40): MYL5, ARID3A, TIRAP, FHL3, BLM, TSHZ3, ZC3H6, FAM193A, PIEZO1, RASA2, PRKACB, PEX26, FCRL3, ACSL4, PELI1, TCFL5, FEM1B, GCA, DNAAF9, IFI44L, RHOT1, RPAP1, CMTM8, VPS39, ZBTB33, ZNF101, DENND3, UBA7, PDP2, SLC26A11, RDH5, CNOT6, KPNA2, OTUD3, ANXA3, HOOK3, USP18, RPS27, ATM, ANO6

Column: pcbi.1010761.s009.xlsx-Epi_GEMs-V4590
Genes (40): KDM3A, IL4I1, DKK1, S100A16, SERPINB5, MYL9, NOMO1, GCSAM, SPRR2G, VCAM1, FBRSL1, RRM2B, CLIC3, DENND3, CD5, LZTR1, CPEB2, PTPN22, KBTBD3, TRIM23, PLCG2, AGO1, GATA3, WWP2, C2CD3, CBL, ZNF41, LDLR, RPS6KC1, MARCO, NEXN, ZNF141, NPTN, PPTC7, WFDC1, MCAM, TRAF5, TRIM59, H3-5, BRSK1

Column: pcbi.1010761.s009.xlsx-Epi_GEMs-V4591
Genes (40): MAN2C1, KLF2, IGF1, NCKAP5L, BCL3, DHX37, TSHZ1, ATOSA, ZFP14, ANGPTL2, SERPING1, SH2D1B, EPB42, AZI2, STXBP4, RFFL, CHI3L2, ZNF592, SOX4, ZBED2, EID3, APLN, KDM2B, AGFG2, TMEM63A, CDKN1A, BATF3, LHPP, DYNLT2, PPIF, SACM1L, PDGFA, WDR26, TNFAIP3, SLC25A42, TXNIP, MRPL53, LEAP2, USF3, ZCCHC24

Column: pcbi.1010761.s009.xlsx-Epi_GEMs-V4592
Genes (43): ANO6, CD7, ASCL2, UNC13D, PRDM8, ENDOV, PABIR3, ASPHD2, CDK10, EXD3, RFTN1, MICB, RABEP2, ADAM19, SLC60A2, NCOR2, ATAD2B, TIMP3, ADM5, CCN1, GZMA, ZNF124, WBP2NL, CACNA2D4, LRRC25, NEU3, ZNF180, ZNF862, CRY1, SGSH, NKAPD1, FBLN7, GLMN, AFTPH, DAAM1, DEGS2, RANBP9, ZNF287, HEATR5B, TRMT13, CLMN, NR5A2, ERCC6

Column: pcbi.1010761.s009.xlsx-Epi_GEMs-V4593
Genes (46): EPS15L1, PTHLH, SF3A2, ZNF181, JAK2, ZEB2, ZNF652, LDLRAD4, CD200, VWF, KCNK6, BOD1L1, RPS6KC1, RASGEF1B, PLCB1, MAPRE2, ACOT4, SNAPC1, TMEM244, RCOR3, MRE11, CTSG, ZNF765, MMP19, POMC, SLFN12, PTX3, CEP295, ARSB, METTL22, C1R, RFNG, TNRC18, ZC3H18, PEX26, TNS2, RNF214, LYL1, ALG12, MGRN1, CCL8, KCNQ1, PMS1, PTCH2, ZNF417, MX2

Column: pcbi.1010761.s009.xlsx-Epi_GEMs-V4594
Genes (45): ZNF410, RCBTB1, MED14, EDRF1, MICB, KIAA1143, SLC6A16, UBE2V1, DYRK1A, ELAPOR1, HMBOX1, KLRC4, CLIC3, AP5M1, ZBTB37, AREL1, SLC7A6, BGN, CPNE7, PHF7, CCDC144A, YTHDC2, TFRC, FES, STAT4, AP1G2, SAA2, BCL2L14, SP140L, PDE4D, PLPP1, S100A14, RBP7, IDE, GDPGP1, MAFB, ZNF587B, ANKHD1, HEMK1, UBE4A, USE1, ERRFI1, CCN2, BMF, SP1

Column: pcbi.1010761.s009.xlsx-Epi_GEMs-V4595
Genes (39): TAF8, TRMT1, OGT, CHST15, YPEL2, CLCA4, SLC16A3, TBC1D25, PHAF1, PXN, RBBP5, TXNIP, TRAPPC8, DUSP16, FGFR1, NEO1, BDKRB2, PLCXD1, METRNL, PASK, AP1M1, TMX3, CCDC14, ZRSR2, ANGPTL4, AMY2B, PRPS1, RELT, KIF21A, TTC33, USP12, INKA2, EAF2, HDAC4, UBASH3B, NHERF2, C5orf63, FCMR, RIF1

Column: pcbi.1010761.s009.xlsx-Epi_GEMs-V4596
Genes (41): CLEC7A, ABL2, CYP4V2, RASGEF1B, EDN1, ZBTB21, SELENOO, PABPC3, AKAP11, SAP30, H6PD, RAPGEF2, NBPF10, TMEM131, NBPF12, KRABD2, SEMA3B, FOXO4, SH2D1B, P4HA1, ZNF587B, RAB20, MCOLN2, LIM2, F8A1, MAN2B1, PRR5, ARHGEF3, TLR6, IFIT5, AP3M1, FAXDC2, ANTXR2, SAMD8, WAPL, MSRB1, RBM22, ZNF624, CREB3L2, ERGIC1, HEG1

Column: pcbi.1010761.s009.xlsx-Epi_GEMs-V4597
Genes (44): IL1A, ERGIC1, FIZ1, FCGR3A, NOTCH1, FPR3, NKRF, CCDC18, EDNRB, TRIM23, PARP6, PABPC3, IL12RB2, CTSC, EGLN1, HMGCS1, FBXO46, ZNF426, TNFAIP3, ZNF84, HOXB2, LATS1, GTF2H2, OTULINL, ZNF841, MRPL38, SERPINB4, ZSCAN25, IGFBP6, UBE2V1, CCDC191, GSDMB, STN1, TGFB3, HBA1, PABIR3, FBXL3, PSPC1, YPEL4, DLG4, EXOC6, TNNC1, DRC8, DCN

Column: pcbi.1010761.s009.xlsx-Epi_GEMs-V4598
Genes (40): OLR1, RND1, MED26, WWP2, POGZ, HSD11B1, SNAI1, NINL, PPIP5K2, C2CD4B, RP9, PPIL2, SUPT20H, TRAK2, ZNF121, TMEM140, C1orf162, C20orf204, TECPR1, PIEZO1, ATXN1, CLMN, ATXN7L3B, RGCC, THBS4, POMC, LAMC1, HES4, CRTC2, NFKBID, TMEM170B, H4C16, OSBPL10, IDE, S100A11, NCAM1, MRPL53, PROK2, PRSS22, USP25

Column: pcbi.1010761.s009.xlsx-Epi_GEMs-V4599
Genes (41): SAMD9L, ZNF689, FGFBP3, QRICH1, KLK5, RAD51D, NATD1, SOCS1, PHF12, BMAL1, RBM14, CASS4, LIF, DENND4B, CRKL, TNIK, S100A16, MLXIP, CES4A, SPON2, CALCRL, IQSEC1, PLAAT2, PRCD, MAP4K4, MID1IP1, SUN1, PAQR8, TBCD, REV3L, MBTD1, GPRC5A, LRRC37A2, ZNF394, CPNE5, CCDC142, IER5, CAMKK2, ELP2, BBS9, SLC25A40

Column: pcbi.1010761.s009.xlsx-Epi_GEMs-V4600
Genes (44): CA2, GNG7, SHROOM1, ZNF277, KLHL25, TAF4, PIEZO1, SLC1A7, CCP110, CCL28, UAP1, NRP1, FOXK1, YBEY, SCML4, POLG2, PPP1R3B, FRYL, NUAK1, MCAM, DRC8, IGFBP7, ITPRID2, PADI4, SAT1, TYROBP, STK11, GPRIN3, ATP8B2, BATF3, ETV2, TMEM176A, SMAD1, NMT2, LYSMD3, RUFY2, INO80D, RINL, MYH11, SRF, ZNF699, ZNF445, RUNX2, GATAD2A

Column: pcbi.1010761.s009.xlsx-Epi_GEMs-V4601
Genes (42): ZNF793, IQCN, MRPL1, FBLN5, CCDC57, SACM1L, RNASE7, ZYG11B, PLXDC2, SIN3B, MMP19, SCGB3A1, P2RY11, CMTR1, EDEM3, CIDEB, ITGA5, ZNF510, ZCCHC3, DUSP16, KRT14, NUP153, MED13L, TDP1, EIF4E3, CBX4, ZNF284, PER1, ZNF773, LEMD3, GRAMD4, TUBA1A, THAP5, DAB2, SLPI, STN1, ATG16L2, OXNAD1, H2AC8, ACTB, GABPA, YBX3

Column: pcbi.1010761.s009.xlsx-Epi_GEMs-V4602
Genes (47): SHTN1, TP53INP2, ZNF792, CDK6, TGM2, KIAA1143, MYOM2, ZNF467, MICAL1, ZNF211, TNFSF4, BCL2L1, PAPPA, AREL1, AASDH, STMN3, EMILIN1, JUNB, LGR6, RPUSD2, LRP1, KRT7, COX7A1, MYL11, MLYCD, AKAP7, DUS2, COL7A1, SHLD1, C1S, RABGAP1, GNAQ, ZNF414, WDTC1, SOCS2, SERF1A, TRIM73, KLRD1, ADAM17, CRTC2, SERPINB7, SENP7, ACSS2, ZFP62, IVL, DIAPH2, EPB42

Column: pcbi.1010761.s009.xlsx-Epi_GEMs-V4603
Genes (40): SH2B2, IGIP, SGTB, GPD1L, CCDC30, NBN, HFE, AGO4, TRMT13, ZNF585A, PLAC8, DOK3, EAF2, NBAS, MAP4K4, PELI1, TANGO2, NECAP1, MPZL3, USP51, SLFN12L, NHERF2, BRD9, FAM193B, POLR3E, QPCT, HAGHL, SCRN2, DPF3, RFX2, FBLN5, GNG4, CCNY, GALNT11, MMP10, ENPP4, GRK3, HYCC1, UBXN7, COG2

Column: pcbi.1010761.s009.xlsx-Epi_GEMs-V4604
Genes (44): PDP2, USPL1, ATXN2L, ST6GALNAC6, TTN, CFH, LYL1, ZBTB49, EXOSC6, MEST, PLCG1, MARCO, IRAK4, ZEB1, LRRC69, E2F3, SLC1A7, ARMCX3, CTSO, DOK3, CLOCK, CEP350, ETFBKMT, RNF146, NHSL2, PELI2, PRKRIP1, RASGRP4, PRSS8, CHRNE, SLC5A3, ALG11, SFRP1, RFESD, TNFAIP6, C12orf76, SDCBP2, ATF7IP, NMT2, CIPC, MON1B, CERK, ADGRE2, GPR35

Column: pcbi.1010761.s009.xlsx-Epi_GEMs-V4605
Genes (42): FAABTP, GTPBP10, SLFN12, DRC8, WDTC1, ZSWIM1, MMRN2, AP1G1, BIRC3, ITGA9, VPS53, AP4S1, FCHSD2, SEL1L3, CEACAM5, CA11, RNF41, CCL7, AGK, NPRL2, ACKR1, ADTRP, SLC30A1, USP21, DEPDC5, CKAP2, ARHGAP1, GMEB2, DMTF1, AP1AR, MADD, TNFRSF21, ATG9A, USP32, FBXL17, IER3, AQP3, SPTBN1, SIN3A, ELAPOR1, NCR1, RP2

Column: pcbi.1010761.s009.xlsx-Epi_GEMs-V4606
Genes (43): SLC60A2, PAQR8, ADA2, RHOV, HIC2, ZNF77, HPS4, LRIF1, TMEM135, TBC1D2B, CXCL11, NEIL2, SSBP3, KRT15, CEACAM5, H2AC25, GPATCH2L, ASXL2, PRKACB, CD8B, KIF5C, PIP5K1B, ECD, PATL2, RND3, JADE1, CNFN, PTHLH, TPM2, CLK2, GPX1, HSPG2, CLCN6, GRAMD4, FAM76B, FZD10, EVI5L, INTS3, BBS9, ZDHHC18, PRF1, RB1, KBTBD3

Column: pcbi.1010761.s009.xlsx-Epi_GEMs-V4607
Genes (40): MIB1, NR2C1, LAG3, FBXW8, ATG16L2, PBX4, OLIG1, COL8A1, CCDC9, CCNG2, ST8SIA1, DKK3, ZKSCAN3, WNT10A, SYNJ2BP, ZSWIM8, ZSCAN25, PRRT2, NCKAP5L, TUBGCP5, DHX37, RARRES2, PLCB2, DNASE1, ERN1, SMKR1, CTDP1, SERPINI1, ANXA3, DPP8, ZBTB2, LAX1, SWSAP1, CMTR2, CDHR3, CCDC88B, MAST3, ASTE1, RPL3, SCAF4

Column: pcbi.1010761.s009.xlsx-Epi_GEMs-V4608
Genes (47): NOTCH3, OLFML2A, IL12RB2, TRRAP, TGFB3, ZSWIM9, PHF6, SGIP1, RPS6KC1, CTSW, CCDC184, OLFML3, ST3GAL5, HERC3, TBK1, CCDC30, U2AF1, KLHL12, TMEM191B, ARSD, ELK3, GPS2, SERPINB2, ERMAP, COXFA4L3, ADRB2, NHLRC4, VCAN, LIG4, JAG2, SLF2, MYO15B, PRDX1, KMT2C, MIDN, APC, DOP1B, NUAK2, TNFRSF4, MT1H, CXCL6, TMPRSS11A, MUC16, SLC43A2, BCLAF3, KCNJ8, RPL3

Column: pcbi.1010761.s009.xlsx-Epi_GEMs-V4609
Genes (40): ZBTB37, CKAP2, SHROOM4, SYNJ1, TAB3, LIM2, PATL1, ARMC5, PRPS1, HHEX, GXYLT1, EDEM3, SIT1, FADS3, ANKRD44, EPM2AIP1, B3GNT7, VIPR2, CAV2, CST3, CHST15, ZNF793, DENND6B, CDK6, SEC24A, BCL2, MPHOSPH9, TCF4, CD70, XPC, MAML1, XYLT1, CSGALNACT1, DIO2, GALNT7, AMPD2, MMP7, BCOR, ADM5, KIZ

Column: pcbi.1010761.s009.xlsx-Epi_GEMs-V4610
Genes (45): OSBPL5, GZMK, GPBAR1, WHRN, KCTD12, TXNIP, TMEM135, B3GNT7, PPM1K, ARRDC3, AGMAT, FILIP1L, KLHL25, NEDD1, L3MBTL3, R3HDM2, FAM117B, TNFRSF18, CDKN2AIP, MUC1, KCTD7, KIAA1143, ZC3H12D, GPR155, SLC38A9, SELE, TMEM131, SOCS7, CD79A, FAABTP, COL6A3, LIMS2, RBL1, OSBPL11, SPNS2, ZNF317, REXO1, ZBTB43, NAP1L2, DGKE, CXCL13, KIAA0825, DMXL2, ZNF100, ING1

Column: pcbi.1010761.s009.xlsx-Epi_GEMs-V4611
Genes (43): ZNF526, SLC16A4, SYNGR1, UAP1, LRIG2, PRSS23, PRKCD, IFITM3, SENP7, HAUS2, ABCA5, GLUL, DIP2B, AKAP5, TMX3, CYB561D1, NRIP1, CA11, PLXNA3, PPM1M, OAS3, MESP1, SC5D, GZMA, SLFN12, GPR160, RECK, TCHP, ADAM12, DGKH, PTPRG, KIR3DL1, ZNF624, LDLR, CTSW, PNPT1, CX3CR1, ZGLP1, RBM10, TCIM, CAPS, IRF7, SPAG9

Column: pcbi.1010761.s009.xlsx-Epi_GEMs-V4612
Genes (46): ZFAND4, S1PR2, EGR1, WWP1, AMPD2, ANK3, TTBK2, TMEM143, CRYAB, H1-3, FIZ1, SERPINB4, TGM2, KYAT1, ENDOV, FMO5, KLF7, SEC31B, CYB561D2, RFX2, HAUS2, SRGAP3, DYRK2, CXCL10, CCL3, PFKFB3, PCBP3, VHL, AQP1, PIBF1, VAMP1, SIMC1, CCDC191, RFWD3, KLHL9, SCAI, POLR3E, CTDSPL2, PLAC9, PLXDC1, CCNB1, MGP, GAS1, AKR1C2, BCL6, GALT

Column: pcbi.1010761.s009.xlsx-Epi_GEMs-V4613
Genes (40): EGLN3, FBXL20, CENPF, NPEPL1, USP36, RAMP2, EEIG1, TXNDC16, DNAJC16, ZNF468, CKB, OXNAD1, EPHA1, LYN, RRM2B, ZDHHC21, PPP1R3D, FCER2, ASNSD1, RNF38, FOXJ2, AKAP12, AASDH, L3MBTL3, TMED8, NSG1, GPM6B, RBM12B, EGR3, TRAF6, NFKB1, PRF1, NFAT5, LMNB1, TSLIG3C, TMEM140, KLHL12, STARD4, FCMR, F8

Column: pcbi.1010761.s009.xlsx-Epi_GEMs-V4614
Genes (42): KBTBD2, SEMA3B, RTN1, IFITM3, SPP1, ZNF775, IRF9, DAPL1, PLIN2, MMGT1, HOXB3, OGFRL1, VWA5A, AP1AR, USP12, OSBPL5, BCOR, NR4A1, TRAK2, KLK11, DBT, AQP3, PATL1, PIK3CA, TSHZ1, VWF, ARSG, AGAP6, ZNF615, DDX19A, GPANK1, WHRN, ENPEP, STAT4, HOPX, IPO8, SERPINI1, NGLY1, CLDND2, ZNF142, TOPORS, MAML2

Column: pcbi.1010761.s009.xlsx-Epi_GEMs-V4615
Genes (45): TMEM260, MXRA5, ANK3, RBM15, KAT2B, PHLDA1, BICD1, SLFN12, GAPVD1, KLF2, FHIP2A, CHSY1, CDK11A, PMAIP1, DOCK11, NCOR2, UNC13D, PTGDS, CCDC186, SLPI, CA2, HDAC9, H2AC20, SUN1, SLC43A1, EDN1, GABARAP, TM7SF2, ITGA6, KLHL27, RCBTB2, HS3ST1, RBM14, CPVL, NVL, CD8B, PIEZO1, ATP9B, SOAT1, CHD3, TMTC1, CMTM4, SWT1, CALHM6, PTHLH
